Paper: PMC10698284
Source: Rummagene, which extracts columns of genes from supplementary tables. Genes are given as human symbols even where the study used another organism, and not in the table's order.

Column: mmc5.xlsx-Trasitions_used_by_Skylin-gene_name
Caption: Supplemental Table S4
Genes (148): SLC25A13, SLC38A1, ACSL3, TMEM165, PGRMC1, VDAC2, HACD3, ABCB6, SLC16A3, AUP1, SLC39A14, HSP90AB1, TRIP13, ERGIC1, SLC38A2, SLC25A22, SLC39A10, PEX3, RAB18, SLC25A5, CERS2, DDOST, GPX8, CEPT1, CLPB, NUP210, BSG, XPO1, QPCTL, SEC22B, SEC61A1, ATP1A1, SSR1, SCD, DNAJB12, CLPTM1L, MAIP1, SLC30A7, ATP5PB, ATP5PD, SLC16A1, ATP5F1B, RCN2, DPM1, ATP5F1D, HCCS, SLC7A6, POR, ABCD3, AFG3L2, HSP90B1, SEC61B, ATP5F1A, CANX, EMD, TMX3, HSPA5, PPIB, HSPD1, TMEM33, SSR4, SRPRB, ATP2B1, ABCB7, SLC2A1, COX15, SURF4, FAR1, SERPINH1, SLC39A7, CPT1A, SLC7A11, CD44, ACSL4, DNAJA1, NOMO1, SLC35F2, SLC29A1, SLC38A5, HAX1, TECR, SLC20A1, RABL3, MPZL1, SEC61A2, NDUFB10, SLC30A1, RPN1, MCU, SLC1A3, TIMM50, RHOT1, SLC1A4, VDAC1, ELOB, GCN1, SLC7A5, PHB1, HSP90AA1, SLC5A6, HSD17B12, TMEM161A, TM9SF3, SLC3A2, ATP5F1C, SLC25A11, SLC25A6, ALDH3A2, ALG1, ATP1B1, HSPA8, STT3A, SACM1L, ATP2A2, PHB2, ARL1, SLC25A3, TFRC, ATP5PO, CSE1L, BZW1, ESYT2, RCN1, SLC35E1, IMMT, ATP1B3, SLC27A2, BZW2, RPN2, SLC35B2, SLC16A6, AIFM1, SCAMP3, PIGU, SLC39A1, SLC25A19, PON2, SLC43A3, HSPA9, HSPB1, COPB1, PTPN1, SLC1A5, PRSS56, PHGDH, ARF4, SLC7A1, SLC25A17

Column: mmc5.xlsx-155_interactors_intensity-Unnamed_0
Caption: Supplemental Table S4
Genes (155): ELOB, RPN1, SEC22B, CSE1L, SLC25A17, ATP1A1, SERPINH1, ABCD3, SLC25A5, PGRMC1, ARL1, PTPN1, SLC20A1, DHCR24, SLC7A5, HCCS, BSG, SLC3A2, AUP1, HSPD1, DDOST, SCD, MAIP1, SLC1A3, NUP210, SSR4, ESYT2, CD44, TGFBR1, HACD3, CPT1A, PHGDH, SRPRB, QPCTL, TFRC, PIGU, ATP5PB, PON2, BZW1, ALDH3A2, HSPB1, ACSL4, COPB1, RCN1, SLC7A6, SLC1A4, SEC61B, ATP1B3, SACM1L, DPM1, BZW2, SLC25A6, ARF4, SLC16A1, CEPT1, SLC7A11, SLC25A3, NOMO1, TMEM161A, COX4I1, ERGIC1, GPX8, SSR1, ACSL3, PTPMT1, RHOT1, SLC39A7, XPO1, SLC35B2, CLPTM1L, SLC38A2, SLC43A3, ATP5MG, TRIP13, SLC16A6, CYC1, HSP90AB1, PRSS56, HSPA5, ATP5PD, SLC35F2, STT3A, ATP5F1D, ABCB6, PPIB, RCN2, SLC27A2, RPN2, EMD, ALG1, ATP5PO, SEC61A2, VDAC2, POR, HSPA9, SLC39A14, ATP1B1, IMMT, ABCB7, PHB2, VDAC1, MPZL1, PHB1, SLC30A7, ATP5F1A, SEC61A1, CERS2, RAB18, SLC35E1, SCAMP3, DNAJA1, CANX, AFG3L2, ATP2B1, GCN1, PEX3, SLC25A22, SLC30A1, TMX3, SLC38A1, TMEM33, DNAJB12, SLC7A1, SLC1A5, HSPA8, SLC5A6, COX15, HSP90AA1, CLPB, SLC25A19, SLC16A3, AIFM1, TM9SF3, HAX1, TIMM50, SLC39A1, TECR, SLC38A5, SLC25A11, NDUFB10, ATP5F1B, SLC2A1, HSD17B12, TMEM165, ATP2A2, SLC25A13, ATP5F1C, SPTLC1, HSP90B1, MCU, SLC29A1, SLC39A10, FAR1, RABL3, SURF4

Column: mmc5.xlsx-155_description-initial_alias; mmc5.xlsx-155_description-converted_alias; mmc5.xlsx-155_description-name
Caption: Supplemental Table S4
Genes (154): ACSL3, SEC22B, VDAC1, ATP5F1A, TMEM165, HAX1, NUP210, SLC39A1, SEC61A1, DHCR24, ATP2B1, ATP1B1, SLC16A6, ACSL4, SLC1A4, HSPB1, SLC25A13, CERS2, MAIP1, SLC27A2, BZW2, SLC16A1, PIGU, DNAJA1, PPIB, RCN1, PHGDH, RPN2, ATP5PB, PTPN1, HACD3, HSP90AA1, ATP5F1B, SERPINH1, HSPA8, SLC1A3, SLC35F2, TMEM161A, ARF4, HSD17B12, GPX8, ATP1A1, ERGIC1, COX15, NDUFB10, PEX3, ARL1, SLC16A3, HSPA5, SLC1A5, TMX3, SLC39A7, ATP5MG, SLC25A17, SLC29A1, SURF4, RABL3, EMD, TFRC, PON2, SLC30A7, GCN1, ABCB7, SLC2A1, RCN2, SACM1L, HSP90B1, TRIP13, SLC7A6, PTPMT1, PGRMC1, NOMO1, SLC30A1, HSPA9, AIFM1, CPT1A, HCCS, SSR1, CANX, SLC20A1, XPO1, ESYT2, SLC38A1, ATP5PD, RPN1, QPCTL, ATP5F1D, HSPD1, PRSS56, MPZL1, SLC39A14, AFG3L2, SLC7A11, POR, ABCD3, SLC35E1, IMMT, COX4I1, HSP90AB1, STT3A, CYC1, SLC5A6, TM9SF3, TGFBR1, SPTLC1, SLC25A11, MCU, SLC43A3, CD44, ATP5PO, RAB18, SLC25A22, ATP1B3, SLC25A5, TMEM33, SLC3A2, CLPB, SLC25A6, SEC61A2, ABCB6, SRPRB, RHOT1, SLC38A2, SLC38A5, SCAMP3, SLC7A5, SLC25A19, ATP2A2, ALDH3A2, AUP1, FAR1, PHB2, PHB1, DNAJB12, BSG, SLC7A1, DPM1, SCD, DDOST, ALG1, SLC25A3, BZW1, SLC39A10, VDAC2, ELOB, CSE1L, SSR4, CLPTM1L, TIMM50, SEC61B, SLC35B2, ATP5F1C, CEPT1, TECR

Column: mmc5.xlsx-85_interactors_comparison-Unnamed_0
Caption: Supplemental Table S4
Genes (81): AFG3L2, SLC1A3, ALG1, SLC3A2, SLC2A1, SLC35F2, HAX1, SEC22B, PHGDH, TMX3, ATP2B1, SLC7A11, PTPN1, SLC7A1, BZW2, PPIB, TIMM50, HSP90AB1, TFRC, PIGU, RABL3, TMEM33, IMMT, HSPD1, ESYT2, MAIP1, TMEM165, AIFM1, SLC39A10, GPX8, SRPRB, ATP1B3, RHOT1, ATP1B1, HSPA9, CLPTM1L, SLC35E1, SLC7A6, SLC5A6, MPZL1, ATP1A1, DNAJB12, ALDH3A2, SLC38A2, ATP2A2, SLC39A7, HSPA5, CD44, SLC38A5, HACD3, SLC27A2, RAB18, QPCTL, HSD17B12, ACSL3, CLPB, NDUFB10, ARL1, FAR1, ELOB, SCD, ACSL4, SLC38A1, SLC20A1, ABCB7, SLC1A4, SLC1A5, SLC16A6, HSP90AA1, SLC16A3, SLC30A1, SLC7A5, SURF4, SLC39A1, ARF4, SLC30A7, HSPA8, SERPINH1, XPO1, SLC29A1, BZW1

Column: mmc5.xlsx-Fluvastatin-Table_9
Caption: Supplemental Table S4
Genes (81): SERPINH1, QPCTL, RAB18, SLC30A1, SLC1A4, BZW1, PHGDH, ACSL3, GPX8, ESYT2, SLC39A1, ABCB7, SLC35E1, SEC22B, TMEM165, SLC1A5, HSPD1, SLC38A5, SLC2A1, PTPN1, DNAJB12, SURF4, SLC39A10, ACSL4, IMMT, SLC7A11, TECR, CD44, RABL3, SLC38A2, SLC5A6, SLC16A3, SLC38A1, MPZL1, ATP1B1, TMEM33, SLC20A1, AFG3L2, ALDH3A2, SLC3A2, PPIB, SLC29A1, ATP1A1, SLC7A1, NDUFB10, SLC7A5, ATP2A2, SLC35F2, SLC30A7, SCD, HACD3, SLC39A7, SLC7A6, MAIP1, PIGU, HAX1, ALG1, HSPA8, SLC27A2, ATP2B1, AIFM1, HSPA9, TMX3, SRPRB, HSD17B12, SLC1A3, CLPTM1L, ARF4, HSP90AA1, RHOT1, SLC16A6, ATP1B3, ARL1, ELOB, TIMM50, HSPA5, HSP90AB1, FAR1, BZW2, CLPB, XPO1
